Paper: PMC8205148
Source: Rummagene, which extracts columns of genes from supplementary tables. Genes are given as human symbols even where the study used another organism, and not in the table's order.

Column: pone.0252923.s002.xls-Variants-Maplocus
Caption: Mitochondria DNA variant Report 2021–02 -19C3.(XLS)  Click here for additional data file
Genes (13): MT-ATP6 MT-ATP8 MT-CO1 MT-CO2 MT-CO3 MT-CYB MT-ND1 MT-ND2 MT-ND3 MT-ND4 MT-ND4L MT-ND5 MT-ND6
